Paper: PMC9377966
Source: Rummagene, which extracts columns of genes from supplementary tables. Genes are given as human symbols even where the study used another organism, and not in the table's order.

Column: 8619275.f1.docx-0-Gene
Caption: Supplementary Table 1: primers used in quantitative polymerase chain reaction  Click here for additional data file
Genes (8): ALKBH5 CCL5 CXCL10 CXCL9 FTO METTL14 METTL3 WTAP
